Source: Rummagene, which extracts columns of genes from supplementary tables. Genes are given as human symbols even where the study used another organism, and not in the table's order.

Genes (133): IFNA5, LIFR, BCL2L1, IL11, EPO, SOCS6, CSH2, IFNA10, STAT5A, IFNA7, IFNA21, OSM, EPOR, IL20RA, AOX1, CISH, SOCS1, IL2RA, IL5RA, PRL, IFNGR1, BCL2, IFNG, IL19, PIAS4, STAT2, IL21R, IL4, IFNA6, CSF2RB, IL6ST, JAK2, IL11RA, STAM, IL10, GFAP, STAM2, CRLF2, IL3RA, IL13RA1, MCL1, IL10RB, IFNA16, SOCS3, IL6R, SOCS5, THPO, FHL1, TYK2, IL27RA, IFNW1, CSF2, IFNL3, CDKN1A, GHR, STAT3, PTPN6, IFNAR1, CSF2RA, IL3, IFNLR1, IL2, PIAS3, IL2RG, IL20RB, IL20, IL17D, SOCS2, IL9R, IL24, STAT5B, PRLR, IL23A, IL7, IL12RB1, GH2, IL13, PTPN11, IL12A, IL23R, SOCS7, JAK3, CTF1, IL6, IFNA14, CNTF, JAK1, IL22RA2, IRF9, IFNA17, SOCS4, STAT4, MPL, IFNA13, IL15RA, CNTFR, CSH1, OSMR, IFNA1, IFNGR2, IL21, LIF, IL4R, IL5, IL12B, IL10RA, IFNA4, IFNK, IFNA8, CSF3, IL15, PTPN2, STAT1, PIM1, IFNL2, IFNAR2, IL2RB, IL22, IFNE, IFNA2, IFNL1, IL22RA1, PIAS1, STAT6, TSLP, GH1, CSF3R, IL9, IFNB1, IL12RB2, IL7R, IL13RA2, PIAS2
Column: 10020_2019_114_MOESM1_ESM.docx-0-
Caption: **1**  Additional file 1. List of 133 JAK-STAT pathway genes

Paper: PMC6829980
